Paper: PMC8261504 (part 23 of 183)
Source: Rummagene, which extracts columns of genes from supplementary tables. Genes are given as human symbols even where the study used another organism, and not in the table's order.

Column: ADVS-8-2101458-s013.xlsx-S_Table_8_3_GSE21032-Unnamed_35
Caption: Supporting Table 8.3  Click here for additional data file
Genes (2147): AARS2, ABCA1, ABCA6, ABCB4, ABCB9, ABCC5, ABCD3, ABCE1, ABCG5, ABHD14B, ABI1, ABITRAM, ABL1, ACACA, ACADL, ACD, ACLY, ACOX3, ACP5, ACSL3, ACTA1, ACTB, ACTG1, ACTN2, ACTN4, ADAM23, ADAM28, ADAMDEC1, ADAMTS13, ADAMTS8, ADAMTS9, ADARB1, ADCY1, ADGRG3, ADH5, ADIPOQ, ADM, ADRM1, ADSL, AEBP2, AFG3L2, AFP, AGL, AGO2, AGR2, AGRN, AGTPBP1, AGTR2, AGTRAP, AHCY, AHDC1, AIFM1, AIMP2, AIRE, AJAP1, AK2, AKAP5, AKIRIN1, AKT1, AKT2, ALAS1, ALB, ALDH18A1, ALDH1A2, ALDH2, ALDH3A2, ALDH5A1, ALDH6A1, ALDOB, ALDOC, ALG14, ALG8, ALOX5, ALYREF, AMD1, AMMECR1, AMOTL2, AMPD3, AMPH, AMT, ANK1, ANK3, ANKRD11, ANKS1A, ANLN, ANP32B, ANXA1, ANXA2, ANXA3, ANXA5, ANXA6, AP2A1, AP2A2, AP2M1, APBA1, APEX2, APH1A, API5, APLP1, APOBEC3C, APOE, AQP3, AQP4, AQP9, ARB2A, ARC, ARF4, ARHGAP17, ARHGAP23, ARHGAP4, ARHGAP8, ARHGDIA, ARHGDIB, ARHGEF3, ARHGEF37, ARID5B, ARIH1, ARL4C, ARL6IP4, ARNT, ARPC1B, ARPP19, ARRB1, ARRDC3, ASAH1, ASAP1, ASAP3, ASB2, ASB4, ASB7, ASCC1, ASF1B, ASIC2, ASPA, ASPDH, ASPM, ATF1, ATF6B, ATG12, ATG16L1, ATN1, ATP10D, ATP13A3, ATP2A1, ATP5F1B, ATP5F1D, ATP5MC1, ATP5MG, ATP5MK, ATP5PF, ATP6AP2, ATP6V0A2, ATP6V0D1, ATP6V0E1, ATP6V1A, ATP8B1, ATRX, ATXN1, AURKA, AURKB, AXIN2, AZIN1, B2M, B3GNT2, B3GNT7, B4GALT3, BAAT, BAD, BAG3, BAHCC1, BBC3, BBOF1, BBOX1, BBS4, BBS9, BCAR1, BCAT1, BCKDHA, BCL11A, BCL2, BCL2A1, BCL6, BCL7A, BCS1L, BDKRB2, BDNF, BEAN1, BEX3, BHLHE22, BHLHE40, BICD1, BICDL1, BICDL2, BIK, BIRC3, BIRC5, BLMH, BLOC1S5, BMP2, BNIP3, BNIP3L, BOC, BPI, BRAF, BRCA1, BRCA2, BRD2, BRF1, BRPF1, BSX, BTC, BTG1, BTG2, BTG3, BTN2A1, BUB1, C11orf24, C1GALT1, C1QC, C1QTNF7, C1S, C2orf68, C7, C8B, CA12, CA3, CAB39, CABYR, CACNA1G, CACNA2D1, CAD, CADM2, CALB2, CALM1, CALM2, CALM3, CALML5, CALU, CAMK1, CAMK1G, CAMK2A, CAMK2D, CAMSAP2, CANT1, CAPG, CAPN6, CAPZA2, CARD8, CASP3, CASP6, CASP7, CASP8, CASP8AP2, CAT, CAV1, CAVIN1, CBFA2T2, CBL, CBLB, CBS, CCDC141, CCDC3, CCDC38, CCDC82, CCKBR, CCL2, CCL23, CCN1, CCN2, CCNA1, CCNA2, CCNB2, CCND1, CCND3, CCNDBP1, CCNE1, CCNE2, CCNT1, CCNT2, CCR1, CCR3, CCR4, CCR5, CCR6, CCR8, CCT6A, CCT8, CD14, CD19, CD1B, CD1D, CD1E, CD22, CD247, CD28, CD3E, CD44, CD55, CD59, CD69, CD80, CD81, CD83, CD86, CD8A, CD8B, CD99, CDC20, CDC26, CDC37L1, CDC42, CDC45, CDCA2, CDCA8, CDH1, CDH15, CDH22, CDHR3, CDK1, CDK13, CDK19, CDK2, CDK2AP2, CDK4, CDK6, CDKN1B, CDKN1C, CDKN3, CDO1, CDT1, CELSR2, CENPA, CENPK, CENPV, CEP164, CERS6, CFD, CFL2, CFP, CGA, CH25H, CHCHD7, CHD1, CHDH, CHEK2, CHI3L1, CHL1, CHMP1A, CHMP2A, CHP2, CHRM5, CHRNB2, CHSY1, CIDEC, CISH, CKLF, CKS1B, CLASP1, CLDN1, CLDN14, CLDN6, CLEC4A, CLEC4D, CLEC6A, CLGN, CLIP4, CLK1, CLOCK, CLRN3, CLU, CNN3, CNOT3, CNOT7, CNPY2, CNR1, COBLL1, COL11A1, COL12A1, COL14A1, COL3A1, COL4A5, COL4A6, COL5A2, COL6A1, COL6A3, COMMD10, COMMD3, COPS2, CORO1A, COTL1, COX6A1, COX7B, COX7C, CP, CPA1, CPB2, CPD, CPE, CPN1, CPS1, CPSF4L, CPSF6, CRABP2, CRADD, CREB1, CREB3L1, CREBBP, CRIP1, CRK, CRYAA, CRYBG2, CRYL1, CSDE1, CSMD3, CSN2, CSNK1A1, CSNK1G3, CSRP2, CTBP1, CTCF, CTH, CTHRC1, CTNNA1, CTNNB1, CTPS1, CTSB, CTSD, CTSE, CTSH, CTSO, CTSS, CUEDC2, CUL2, CUL5, CUX1, CX3CL1, CXCL12, CXCL13, CXCL14, CXCL3, CXCL8, CXCL9, CXXC5, CYB5A, CYB5R1, CYBRD1, CYFIP2, CYP11B1, CYP2B6, CYP2C8, CYP2F1, CYP2S1, CYP3A5, CYP4V2, CYP51A1, CYP7A1, CYP7B1, CYTH1, CYTH2, DAAM2, DAB2, DAG1, DAXX, DBT, DCAF7, DCLRE1C, DCX, DCXR, DDB2, DDIT3, DDIT4L, DDX17, DDX21, DDX52, DDX60, DECR1, DEFA3, DEFA6, DEFB103A, DEFB124, DEGS1, DERL3, DESI2, DGKB, DGKG, DGKQ, DHDDS, DHFR, DHX40, DHX9, DICER1, DIDO1, DIO3, DIPK2A, DISP2, DKK1, DLAT, DLG3, DLGAP4, DMBT1, DMTF1, DMTN, DNAAF10, DNAH1, DNAJB1, DNAJB6, DNAJC6, DNALI1, DNER, DNM2, DNMT1, DNTTIP2, DOCK1, DOCK4, DOCK9, DOT1L, DPH7, DPM2, DPT, DPYD, DPYSL2, DRAM1, DRC9, DRD2, DRG1, DST, DTYMK, DUOX1, DUSP1, DUSP2, DUSP4, DUT, DVL1, DVL3, DYNLL2, DYRK1A, DYRK3, DZIP1, DZIP3, E2F2, E2F5, EBNA1BP2, EBP, ECHS1, ECM1, EDEM3, EDN1, EEF1A1, EEF2KMT, EFHD1, EFNA2, EFNB3, EFS, EGFR, EGR1, EGR2, EGR3, EGR4, EHHADH, EID2, EIF2A, EIF2AK2, EIF3H, EIF3L, EIF4A2, EIF4B, EIF4EBP1, EIF5, EIF5A, ELAC2, ELAVL1, ELF4, ELK4, ELL, ELMO1, ELN, ELOA, ELOB, ELOVL5, EMB, EMG1, EMILIN2, EMP1, ENDOD1, ENO1, ENPP1, ENPP3, ENPP7, EP300, EPB41L3, EPHA3, EPHB1, EPHB2, EPN1, EPOR, EPRS1, EPS8, ERBB3, ERBB4, ERC1, ERCC1, ERCC3, ERCC5, EREG, ERN1, ESRRB, ESYT2, ETHE1, ETNK1, ETS1, ETS2, ETV1, EVA1A, EVI2B, EVL, EVPL, EWSR1, EXO1, EXOC2, EXOSC7, EXPH5, EXT1, EZH2, F11, F11R, F2R, F8, FAAH, FADD, FAH, FAM111A, FAM120AOS, FAM120C, FAM162A, FAM171A1, FAM181B, FAM89B, FAN1, FANCF, FANCG, FASLG, FBLN5, FBN1, FBXL2, FBXO21, FBXO5, FBXW2, FCGR2A, FCGR2B, FCN1, FDFT1, FEM1B, FERMT1, FES, FGD4, FGF1, FGF14, FGF18, FGF2, FGF22, FGF23, FGF4, FGF5, FGF6, FGFR3, FGFR4, FGG, FHOD3, FKBP5, FLAD1, FLG, FLNA, FLNB, FLOT2, FLT1, FLT3, FLT3LG, FN1, FN3K, FNTA, FOS, FOSB, FOSL1, FOXC1, FOXM1, FOXO4, FOXP4, FOXS1, FRK, FRMPD4, FTH1, FUBP1, FUCA1, FXYD6, FYN, FZD1, FZD10, GAB2, GABARAPL1, GABPB1, GABRQ, GAD1, GADD45A, GADD45B, GALE, GALNT2, GALNT3, GALNTL5, GALT, GARNL3, GAS1, GAST, GATA3, GATD3, GBE1, GBP1, GBP4, GCAT, GCH1, GDF3, GDF9, GEM, GET1, GFER, GFPT2, GFRA2, GGT1, GH2, GHR, GIP, GJA1, GJA10, GJA4, GJA5, GJD2, GLA, GLB1, GLIPR1, GLRX, GLS, GLUL, GNA11, GNA14, GNAI1, GNAI3, GNB1, GNB2, GNB3, GNB4, GNG10, GNG12, GNG13, GNG2, GNG3, GNG4, GNG8, GNL1, GNPAT, GOLT1B, GOT1, GP1BB, GPAT4, GPATCH2, GPBAR1, GPC1, GPC4, GPI, GPM6B, GPNMB, GPR146, GPR15, GPR162, GPR17, GPT, GPX2, GRAP2, GRB10, GRB7, GREM1, GRIN2B, GRINA, GRK5, GRM6, GRWD1, GSAP, GSC, GSE1, GSK3B, GSN, GSTA3, GSTA4, GSTM1, GSTP1, GTF2A2, GTF2E1, GTF2F1, GTF2H1, GTF2H3, GTF2IRD2, GTPBP1, GTPBP4, GTSE1, GZMA, GZMB, H1-10, H1-2, H1-6, H2AC18, H2AC20, H2AC6, H2AX, H2BC15, H2BC3, H4C15, H4C8, HAL, HAUS4, HAUS7, HBA1, HCK, HCN1, HCST, HDAC1, HDAC3, HDAC9, HDGF, HDLBP, HEMK1, HES1, HES5, HEYL, HHEX, HIC2, HIF3A, HINT1, HIPK2, HIPK3, HLA-A, HLA-C, HLA-DPA1, HLA-DPB1, HLA-DQA1, HLA-DQA2, HLA-DRB1, HLA-G, HLF, HLTF, HMBS, HMGB2, HMGB3, HMGCS1, HMGN1, HMMR, HMOX1, HNF1B, HNMT, HNRNPLL, HOOK1, HOXA10, HOXA9, HOXB13, HOXB6, HOXC6, HPGD, HPGDS, HPRT1, HRAS, HS3ST4, HS3ST5, HS3ST6, HSD11B1, HSD17B10, HSDL2, HSP90AA1, HSP90AB1, HSP90B1, HSPA12A, HSPA14, HSPA1L, HSPA4, HSPA5, HSPA8, HSPA9, HSPG2, HTATSF1, HTR2A, HTR3A, HTRA1, HYAL2, HYOU1, HYPK, ICAM1, ID1, ID2, ID3, IDH1, IDO2, IDS, IDUA, IER5L, IFFO2, IFI27, IFI27L2, IFI44, IFI44L, IFI6, IFIH1, IFIT2, IFITM3, IFNA13, IFNA17, IFNA8, IFNAR1, IFNG, IFNGR1, IFNGR2, IFRD1, IFT52, IGF1, IGF2R, IGFBP2, IGFBP3, IGFBP4, IGFBP7, IGLL1, IGSF6, IKBKB, IL10RA, IL10RB, IL12B, IL16, IL17RA, IL17RB, IL18, IL18R1, IL1A, IL1R2, IL1RN, IL23R, IL4R, IL5, IL6ST, IL7R, ILF3, IMPA2, IMPDH2, INCENP, ING1, ING2, INPP4B, INPP5B, INPP5D, INSIG1, INSL4, INTS9, IP6K3, IQGAP2, IRAG2, IRAK1, IRF1, IRF2, IRF7, IRS1, IRX4, ISG15, ISYNA1, ITGA2, ITGA3, ITGA5, ITGA6, ITGA9, ITGAL, ITGB3, ITGB4, ITGB5, ITGB6, ITGB7, ITIH4, ITM2B, ITPA, ITPKA, ITPKB, ITPR3, ITPRIP, ITSN2, JAK1, JAK2, JAKMIP2, JAML, JKAMP, JPH1, JPT1, JUN, JUNB, JUND, KALRN, KAT2B, KAT6B, KBTBD4, KCMF1, KCNAB1, KCND2, KCNF1, KCNH1, KCNH2, KCNIP4, KCNJ4, KCNK16, KCNK3, KCNK5, KCNMB1, KCTD12, KCTD15, KDELR2, KHSRP, KIF13B, KIF14, KIF1C, KIFC1, KIR3DL2, KIZ, KL, KLF1, KLF10, KLF4, KLHDC1, KLHL42, KLK11, KLRK1, KMO, KNG1, KNTC1, KPNA5, KPNA6, KPNB1, KRT12, KRT13, KRT34, KRT6B, KRT80, LAG3, LALBA, LAMA1, LAMA3, LAMC1, LAMP5, LAMTOR5, LAT, LATS1, LATS2, LCA5, LCAT, LCK, LCLAT1, LCN2, LCP1, LCP2, LDHA, LDLR, LEF1, LEFTY1, LFNG, LGALS3, LGALS3BP, LGALS4, LGMN, LHFPL5, LHX2, LHX6, LIF, LIG1, LILRB4, LIN9, LITAF, LMCD1, LMNB1, LOXL1, LOXL4, LPCAT3, LPCAT4, LPIN3, LRCH1, LRFN3, LRG1, LRP5, LRP6, LRRC1, LRRN3, LSM11, LSM3, LSM4, LSM7, LTA, LTB, LTBR, LTO1, LUM, LY6G6C, LYN, LYZL6, M6PR, MAD2L1, MAF, MAFF, MAGOHB, MAL, MAML2, MAN1A1, MANBA, MANF, MAP1B, MAP1LC3B, MAP2K1, MAP2K2, MAP2K3, MAP2K4, MAP2K6, MAP3K14, MAP3K5, MAP3K7, MAP3K9, MAP4K1, MAP4K4, MAPK1, MAPK10, MAPK11, MAPK13, MAPK15, MAPK3, MAPK7, MAPK8, MAPK9, MAPKAP1, MAPKAPK2, MAPRE1, MARK1, MARK2, MARK3, MARS2, MAST4, MAT2B, MAX, MBNL1, MBP, MCF2L2, MCM10, MCM2, MCM3, MCM4, MCM5, MCM6, MCM7, MCM8, MCTS1, MDH1, MDM2, ME1, ME3, MECP2, MED1, MED15, MEF2A, MEF2C, MEGF11, MERTK, METRNL, METTL1, MFAP1, MFAP2, MFAP5, MFSD2A, MGLL, MGP, MGRN1, MGST2, MIB1, MICAL2, MICALL1, MICU2, MINDY1, MIS18A, MITF, MKNK2, MLEC, MLPH, MLX, MLXIP, MMADHC, MMD, MMP1, MMP10, MMP11, MMP14, MMP15, MMP17, MMP2, MMP3, MMRN2, MNAT1, MNT, MOB4, MOV10L1, MPDU1, MPPE1, MRPL1, MRPL28, MRPL33, MRPS18B, MRPS35, MS4A1, MSI1, MSL1, MSLN, MSMB, MT-ND2, MT-ND5, MTARC1, MTCL1, MTCL2, MTF2, MTG1, MTHFD2, MTMR1, MTMR2, MUC2, MUSK, MX1, MXD3, MYC, MYD88, MYEF2, MYH9, MYL2, MYL6B, MYL9, MYLK, MYO19, MYO1B, MYO1C, MYO1F, MYO5C, MYO6, MYOF, NAB2, NAGLU, NANS, NASP, NBL1, NBN, NCAPH, NCK1, NCK2, NCKAP1L, NCOA2, NCOA3, NCSTN, NDC80, NDE1, NDN, NDUFA2, NDUFA3, NDUFAB1, NDUFB8, NECAP2, NEDD4L, NEFH, NEFL, NEIL3, NEK2, NELFA, NELL1, NELL2, NES, NEUROD1, NEUROD2, NFATC1, NFATC2IP, NFATC4, NFE2L3, NFIB, NFIL3, NFIX, NFKB1, NFKBIZ, NFS1, NHERF1, NIBAN1, NID1, NINJ1, NINJ2, NIPA1, NKD1, NKX2-3, NKX3-1, NLRP1, NME2, NMRAL1, NMT1, NOCT, NOL7, NOLC1, NOP53, NOS1, NPC2, NPDC1, NPNT, NPPA, NPPB, NPTX2, NPY2R, NQO1, NR1H3, NR3C1, NR4A1, NRAS, NRBP2, NRGN, NSDHL, NSRP1, NT5C2, NTRK2, NUCLEOLIN, NUDC, NUP107, NUP153, NUP35, NUP37, NXN, NXPH2, OAS2, OAZ3, OBI1, ODC1, ODF1, OGG1, OIP5, OLFM4, OLFML2A, OPN3, OPN4, OR10K1, OR11G2, OR7D4, ORC1, ORC2, ORC3, ORM1, OSBPL1A, OSMR, OSTF1, OTC, OTULINL, OTX2, OXCT1, P2RY10, P2RY12, P4HA2, PA2G4, PADI2, PADI3, PAFAH1B1, PAFAH1B2, PAK1, PAM, PANK3, PAPPA, PARP1, PARP4, PAX3, PBK, PBXIP1, PCCB, PCDH18, PCDHA2, PCDHA5, PCLAF, PDAP1, PDCD1, PDCD11, PDCD4, PDE10A, PDE4B, PDGFB, PDIA5, PDK1, PDK3, PDK4, PDLIM4, PDPK1, PDPN, PDPR, PDS5A, PECAM1, PEDS1-UBE2V1, PELI1, PELI3, PERP, PEX6, PFDN4, PFKFB3, PFKFB4, PGAP2, PGBD5, PGK1, PGM1, PGRMC2, PHACTR2, PHB2, PHC2, PHLPP1, PI3, PI4K2B, PIAS3, PICK1, PIDD1, PIK3CA, PIK3CB, PIK3CD, PIK3R1, PIK3R2, PIK3R5, PIP4K2A, PITPNM1, PITX2, PKLR, PKP2, PLA2G2A, PLA2G2F, PLA2G7, PLAT, PLAU, PLAUR, PLCB4, PLCG1, PLD1, PLEKHA7, PLEKHB2, PLEKHG3, PLEKHO1, PLIN1, PLK1, PLK2, PLK4, PLLP, PLPP1, PLPP3, PLPP5, PLPPR4, PMAIP1, PMCH, PMP2, PMPCB, PNN, POLD1, POLD2, POLD4, POLE2, POLR1C, POLR1G, POLR2A, POLR2D, POLR2E, POLR2F, POLR2G, POLR2K, POLR2L, POLR3B, POLR3G, POPDC3, POSTN, PPARG, PPAT, PPIL2, PPM1D, PPM1G, PPM1L, PPP1R15A, PPP1R17, PPP2CA, PPP2R1A, PPP2R2A, PPP2R2B, PPP2R2C, PPP2R5B, PPP3CA, PPP3CB, PPP3CC, PPT2, PRAG1, PRAM1, PRCP, PRDM15, PRDX1, PRDX2, PRDX4, PRELP, PRF1, PRG3, PRG4, PRKACA, PRKAR1A, PRKAR1B, PRKCA, PRKCB, PRKCD, PRKCG, PRKCI, PRKD3, PRKDC, PRKN, PRNP, PROS1, PROZ, PRP4K, PRRC2C, PRRT1, PRRX1, PRSS8, PSAP, PSAT1, PSENEN, PSG1, PSIP1, PSMA1, PSMA2, PSMA3, PSMA7, PSMB1, PSMB10, PSMB2, PSMB5, PSMB6, PSMB8, PSMB9, PSMC1, PSMC2, PSMC3, PSMC4, PSMC5, PSMC6, PSMD1, PSMD10, PSMD13, PSME3IP1, PSMG1, PSPH, PTEN, PTGES3, PTGIS, PTGR1, PTGS1, PTGS2, PTH, PTMA, PTP4A2, PTPN14, PTPN3, PTPRR, PTPRT, PTX3, PUM3, PURB, PWP1, PXK, PYCR1, PYGM, PZP, R3HDM4, RAB31, RAB33B, RAB3D, RAB40B, RAB6A, RAB8B, RABGGTA, RABGGTB, RAC1, RAC2, RAC3, RACGAP1, RACK1, RAD17, RAE1, RAF1, RAG2, RAMP2, RAN, RANBP1, RANBP2, RAP1A, RAP1GDS1, RARB, RARG, RASA3, RASA4, RASGRF1, RASGRP2, RASGRP3, RASSF1, RB1, RBBP4, RBBP7, RBCK1, RBFOX2, RBM34, RBMX, RBP1, RBPJ, RBPMS, RCAN1, RCBTB2, RDX, REC8, RESF1, REST, RET, RETSAT, RFC2, RFC3, RFC5, RFK, RFNG, RFTN1, RGCC, RGMA, RGS1, RGS12, RGS16, RGS2, RGS20, RGS3, RGS6, RHOA, RHOB, RHOBTB3, RHOF, RHOH, RIBC2, RICTOR, RIN2, RIOK3, RIT1, RMND5A, RNASEH2B, RND1, RND3, RNF113A, RNF114, RNF141, RNF149, RNF151, RNF19B, RNFT2, RP2, RPA1, RPA2, RPL10, RPL10A, RPL13A, RPL26, RPL27A, RPL29, RPL35, RPL36A, RPL38, RPL4, RPL5, RPLP0, RPP40, RPRD1A, RPS12, RPS21, RPS3, RPS5, RPS6KA1, RPS6KA2, RPS6KA3, RPS6KA4, RPS6KA5, RPS6KB2, RPTOR, RPUSD3, RRAS, RREB1, RRM2, RRN3, RSAD2, RSPO2, RTKN2, RUNX3, RUSC1, RUVBL1, RUVBL2, RXRA, RYBP, S100A10, S100A11, S100A9, S100B, S100P, SALL4, SAMHD1, SANBR, SAT1, SATB1, SAV1, SBF2, SBNO1, SBSPON, SCARA5, SCARB1, SCD, SCD5, SCFD1, SCG5, SCIN, SCN8A, SCT, SCTR, SCUBE2, SCYL2, SDC3, SDC4, SDCBP, SDCBP2, SDHA, SDHAF1, SDHC, SEC14L1, SEC23A, SEC24D, SEC61A1, SEC62, SECISBP2L, SEH1L, SELENOW, SELL, SENP6, SEPTIN4, SERF1A, SERPINB1, SERPINB2, SERPIND1, SERPINE1, SERPINF1, SESN1, SESN3, SETD6, SETX, SF3B1, SFMBT1, SFPQ, SFTPB, SFXN3, SGK1, SGPL1, SH2D1A, SH3BGR, SH3BP4, SHBG, SHC1, SHC2, SHMT2, SHROOM2, SHTN1, SIAH1, SIPA1, SIX5, SKI, SKP1, SLA, SLAMF1, SLC16A3, SLC17A5, SLC18A2, SLC1A2, SLC1A4, SLC24A3, SLC25A12, SLC25A23, SLC25A31, SLC25A36, SLC25A4, SLC25A46, SLC25A51, SLC26A11, SLC26A6, SLC29A1, SLC29A3, SLC2A10, SLC2A3, SLC2A5, SLC2A9, SLC30A7, SLC30A9, SLC34A2, SLC35B1, SLC35B4, SLC35D2, SLC45A3, SLC47A1, SLC4A7, SLC50A1, SLC5A9, SLC67A1, SLC6A19, SLC6A5, SLC7A2, SLC7A3, SLC8A3, SLC9A7, SMAD3, SMAD4, SMAGP, SMARCA2, SMARCA4, SMC4, SMC5, SMOX, SMPD4, SMU1, SMURF1, SMURF2, SNAP25, SNCA, SNRNP200, SNRPD1, SNRPF, SNTA1, SNX10, SNX8, SOCS1, SOD2, SOD3, SOS1, SOX4, SOX8, SP4, SPAG5, SPARC, SPATA13, SPDL1, SPESP1, SPI1, SPIC, SPINK5, SPIRE2, SPRED1, SPRR3, SPSB4, SPTBN1, SPTLC2, SPTSSA, SRC, SRCAP, SRD5A3, SRGN, SRM, SRPK2, SRPRB, SRSF1, SRSF6, SS18, SSR1, SST, SSX1, SSX4, ST13, ST3GAL2, ST8SIA6, STAB1, STARD8, STAT1, STAT3, STAT5A, STAT5B, STC2, STIP1, STK25, STK31, STK39, STMN1, STOML2, STRBP, STT3A, STX3, STXBP1, STXBP5L, SUCLA2, SUCLG2, SUMO2, SUPT5H, SUSD4, SYCP1, SYNGR1, SYNM, SYT13, SYTL1, TAB1, TAB2, TACSTD2, TAF10, TAF1B, TAGAP, TAL1, TAP1, TBC1D4, TBC1D9, TBCA, TBL1XR1, TBP, TC2N, TCEA1, TCEAL9, TCF3, TCF7, TCF7L2, TDRD7, TEKTIP1, TEN1, TENM4, TENT5A, TERT, TES, TEX261, TF, TFAP2B, TFDP1, TFF1, TFF3, TFRC, TGFA, TGFB3, TGFBI, TGFBR2, TGFBR3, TGM2, THBD, THBS1, THOC1, THRSP, THY1, TIAM1, TIE1, TIGAR, TIMM17A, TIMM21, TIPIN, TLE1, TLE2, TLE3, TLR2, TM4SF1, TMC6, TMCC1, TMEM120A, TMEM165, TMEM223, TMEM245, TMEM263, TMEM35A, TMEM38A, TMEM50A, TMEM98, TMPO, TMPRSS4, TMSB15A, TNFAIP3, TNFAIP6, TNFRSF12A, TNFRSF19, TNFRSF1A, TNFRSF1B, TNFSF13, TNFSF8, TNIP1, TNNI2, TOB1, TOB2, TOM1L2, TOMM20, TOMM22, TOMM70, TOP2A, TOP3B, TOPBP1, TOX4, TP53, TP53BP2, TP63, TP73, TPD52L1, TPM2, TPP1, TPPP3, TPR, TPX2, TRAF4, TRAFD1, TRAIP, TRAK1, TRAM2, TRAT1, TRIAP1, TRIB2, TRIM22, TRIM25, TRIM26, TRIM47, TRIM59, TRIO, TRIP11, TRIP6, TROAP, TRPM7, TSC2, TSC22D1, TSEN34, TSHZ1, TSHZ3, TSPAN1, TSPAN31, TSPAN4, TSPAN9, TSPYL4, TST, TTC17, TTF2, TTK, TTLL1, TTR, TUBA1C, TUBA4A, TUBB2A, TUBB2B, TUBB3, TUFT1, TWF1, TXN, TXNIP, TXNL1, TXNRD1, TXNRD2, TYMS, TYROBP, UAP1, UBE2B, UBE2C, UBE2F, UBE2G2, UBE2H, UBE2M, UBE2R2, UBE2S, UBN1, UBR5, UBXN10, UBXN7, UCHL5, UGCG, UGT1A3, UGT1A4, UGT1A7, UGT2A3, UGT2B10, UNC5B, UNG, UPP1, UQCRH, USF1, USF2, USP1, USP15, USP22, USP34, USP37, UTP25, UXT, VAMP8, VAV2, VAV3, VBP1, VCAM1, VCL, VDAC2, VDR, VEGFA, VENTX, VHL, VIM, VKORC1, VOPP1, VPREB1, VPS28, VPS4B, VPS53, VRTN, VSNL1, VTI1A, VTN, WARS1, WDR33, WDR47, WDTC1, WFDC1, WNT9B, WSB1, WSB2, WWC1, WWOX, XBP1, XPO7, XRCC1, XRCC5, YES1, YIPF1, YJU2, YRDC, YWHAB, YWHAE, YY1AP1, ZAP70, ZBTB32, ZBTB44, ZC2HC1A, ZC3H13, ZEB2, ZFAND2A, ZFAND3, ZFP36L1, ZFP36L2, ZKSCAN1, ZMAT3, ZNF154, ZNF185, ZNF274, ZNF318, ZNF404, ZNF43, ZNF512B, ZNF543, ZNF582, ZNF638, ZNF678, ZNF696, ZSWIM4, ZWINT
